Source: Rummagene, which extracts columns of genes from supplementary tables. Genes are given as human symbols even where the study used another organism, and not in the table's order.

Genes (7): APC, BAG1, BCL2L2, GLO1, MAP4K4, NFKBIA, PARK7
Column: 42003_2025_8563_MOESM3_ESM.xlsx-Figure_5-HEPM

Paper: PMC12307944
